Gene lists read by software from the paper's tables and supplementary files (Rummagene). Names were converted to human gene symbols, whatever the organism studied; row order is not kept.

Genes (17): HDAC1 HDAC10 HDAC2 HDAC3 HDAC4 HDAC5 HDAC6 HDAC7 HDAC8 HDAC9 SIRT1 SIRT2 SIRT3 SIRT4 SIRT5 SIRT6 SIRT7
Column: main.nxml-Table_1-Types

Paper: PMC11550659
